Paper: PMC12142174
Gene lists read by software from the paper's tables and supplementary files (Rummagene). Names were converted to human gene symbols, whatever the organism studied; row order is not kept.

Column: 100574.nxml-Table_1-Type_of_MODY
Genes (12): APPL1, BLK, CEL, GCK, HNF1A, HNF1B, INS, KCNJ11, KLF11, NEUROD1, PAX4, PDX1
